Source: Rummagene, which extracts columns of genes from supplementary tables. Genes are given as human symbols even where the study used another organism, and not in the table's order.

Genes (13): TNNT2 MYH7 POU5F1 NANOG AFP CDH5 MYL7 WT1 NT5E CD44 CDX2 MYL2 NKX2-5
Column: ijbsv21p6542s1.pdf-0-Gene

Genes (14): CDH5 NKX2-5 WT1 AFP TNNT2 POU5F1 GAPDH MYL7 MYL2 NT5E NANOG CDX2 MYH7 CD44
Column: ijbsv21p6542s2.xlsx-Raw_data-Target

Genes (1277): TKTL1 NPR1 ADGRF4 CYP4B1 MESP1 PPP1R1B WNT8A NELL1 F7 GRAP2 SCIN COL6A3 NWD2 KCNV1 SLC10A1 PDE6G POTEC SERPINA10 ABHD12B ADAMTS5 OTOL1 TRPM2 GAL APOA4 ANKK1 AVPR1A FZD10 KIAA0319 EMCN TFAP2B CTSE NPIPA2 CYP4X1 A4GALT CNTN6 FFAR4 OAS1 KLHL38 STAC LRRN3 TEX26 HTR3A SH3TC2 IP6K3 PKHD1L1 ERICH4 APELA ICOSLG CYP2B6 SERPIND1 SLC6A17 NEXMIF MSRB3 TRIML2 JMJD7 AFM SGK2 ALKAL2 SHD UTF1 TMPRSS6 APOL2 SPANXB1 MYH6 THBS2 HMOX1 RSPO2 MCTP2 PDK4 PKNOX2 GRM8 GJB1 KCNA2 KCNH7 KCNE4 CCIN DRD2 RGS7BP CNTN5 SLC5A7 AMIGO2 MRO ZNF503 HOXB5 LRFN2 OTX1 ELN CDC42EP5 TNNI1 KYNU SLC18A2 TDO2 FYB2 CA12 OAS3 PPARG LAMP3 AIFM3 STING1 APOA1 PGA5 PECAM1 TGFBR3 TMEM26 JPH4 ANO3 IL33 TM4SF18 TMEM229B GDF2 DRC7 CSMD3 LOX HSPB7 GABRB1 PHACTR3 VGLL1 PITX1 BNC2 APOBEC3G APCDD1L LOC102724197 POU5F1 SEMA6D NKX2-5 TRPV2 LRRC32 SCGN SLC2A5 SSTR3 ANPEP IFIT2 CFC1 MAGEA11 GRM4 APOL6 FGFBP1 FGD3 RTBDN IHH GGT5 CCDC169-SOHLH2 CDH13 TNFRSF9 AKR1C3 DAPP1 RAB37 CRHBP ENOX1 ANKRD1 UNC13A KLK8 AMOT GNG13 GABRA4 PPP4R4 FGF3 SNTB1 LY6K TMEM235 SCML4 KCNH1 MRAP MYT1 DSG4 TACR1 RAMP1 DCC TOGARAM2 FIBIN MYOM1 SERPINE1 IYD NR2F2 NRG2 VTCN1 RFPL2 ADAMTS15 ABCC3 SULT2A1 MYRFL SAMD5 NPHS1 ACE2 EVX1 SIX1 MOGAT2 SYT9 LRMDA PAX8 SOFU1 SLC38A8 KCNJ2 CHST13 SLC17A3 TTR SNAP25 SLC8A1 ARC COL6A6 LY6L SPDYC LZTS1 KLK13 ANGPTL1 TMPRSS11E RGS1 CYBB GAD2 MICAL2 CDC20B CCN3 PCK1 SFN UNC45B CCBE1 PPP1R17 CRYBA2 JAKMIP1 ITGA8 GIMAP6 SMLR1 GABRA1 ANKRD18B HAND2 HPD GSTA2 CCL26 UNCX FGF19 TFPI2 GOLT1A VTN CCDC154 GPBAR1 CCDC80 ATOH1 MAMDC2 UCP2 GPR141 PCDH15 OTC SERTM2 TTC22 DQX1 LRRN4 C6orf141 ADAMTSL1 KCNK3 FAM78B KLF2 GASK1A NKAIN3 CLSTN2 FADS6 RIMKLA GADL1 ART3 TFF2 DCLK1 SPATA13 UPK1A PLA2G5 PTCHD4 SOX6 SGPP2 COL12A1 SLC8A3 PTGER2 CABS1 PHF24 ADH1A ASS1 SYT10 POPDC2 COL24A1 SYPL2 HOXA13 FGB TWIST1 POU3F1 CALB2 KCNA5 ERVW-1 BARX2 NKX3-1 RHBDL3 LRP2 PLCXD3 SLC39A5 GLYATL2 CALML4 NPAP1 ASXL3 ACTN2 TLL1 SPNS2 C1QTNF7 RIPPLY2 MYOZ2 CACNA2D3 DGKI GLRA3 ACY3 AFAP1L2 PSMB8 KLB HABP2 NPPB PAH GIPC3 SLCO2B1 CD36 TMEM255A SERPINI2 SFRP5 HTR1E MYBPC3 RXRG HOXA1 MLXIPL ADCY8 CHRNA4 LCK ALX4 OR10A6 THSD7B MYO7A FGF17 FOXC2 KLK6 GDF15 SULT1E1 ABCB11 TMEM132D ADRB3 CA4 BNC1 SLC46A3 PRRT1B KLF9 GYPE RPRM GASK1B MAT1A ALOX15 SLC35F4 C19orf85 ZYG11A CDH18 SLC3A1 CDH20 VRTN DIO3 NTS CHI3L1 FUT3 TLE6 LGR5 DGKK TMEM119 CALCR C13orf42 NOL4 CD300A SIX2 UNC13C PNOC RSPO1 SLITRK2 CA7 ZNF804A ASCL1 SMKR1 PDZRN4 TBX21 DPYS CSRP3 ARHGAP40 CPN2 SPINK4 ABCG5 CYSLTR2 AKR1D1 SPOCK3 POSTN ZNF467 C1orf116 NCR3LG1 IRX3 PRAC2 NTM LIX1 TRH LGALS2 HS3ST1 KCTD12 IRX5 DKK1 RUNX2 ATP6V0D2 CLDN5 C18orf63 SLC6A7 TECRL BTC OR52A1 SLC44A4 WDR93 C1orf105 PADI3 CLVS2 DIO1 TPBGL AQP3 FOXL1 DEPTOR FRMPD2 C22orf42 TRIM14 OLFML1 EMX1 KCNJ5 PTGS2 METTL24 CPNE7 CST1 NRAP HPSE2 LEFTY2 CCDC177 PNPLA1 OGN EPAS1 LRRTM1 C7 KCNK13 FOXF1 PROK1 ERP27 LPAR1 EDAR SMYD1 RPH3A HOXB8 VENTX C1orf162 IL2RB SMARCA2 CXCL8 MSX1 ASB2 C5AR1 TBX18 GJA4 TNFSF14 CHRDL1 KCNIP1 SLC27A2 FAM167A XAF1 RGL4 VWA5B1 FGG SLC17A1 KCNE1 NALF2 TNFSF15 MOGAT3 KIRREL2 MSX2 INSM1 RHOH KRT222 GATA3 CDH7 TRDN GPR183 XIRP1 TMEM272 KIF12 KCNE2 HES3 ACADL CD300E MUC3A GABRG3 KLHL41 OIT3 IGSF10 C10orf71 NODAL GYPB INSRR FEZF1 DMRT1 MYCT1 CYTL1 PLXNA4 GDF6 GSC BTBD17 TBR1 STMN2 DAW1 ERG TRPM5 GAP43 TNFRSF1B GREM1 HSPA6 WFIKKN2 PRELP KCNA4 THBD RGL1 CRYBG2 RGS4 VSIR ADRA1D BHLHE41 TFAP2C IGSF21 CFC1B FGF7 CMTM5 COX6A2 FLNC ELAPOR1 FOXA1 ADRA2A NFIX SLN SNCB GABBR2 SLC39A2 ADAMTS18 SERPINE3 SYTL5 GRHL3 CD48 ANXA8L1 SELPLG TACR2 HPCAL4 VNN1 GRPR CCDC194 PTGIR DMRT3 CCDC38 SLC23A3 SLC28A2 CDX1 FRZB MS4A10 ODAM PCP4L1 OLFM4 SERPINA1 NTRK2 TNFRSF19 SCN4B MEOX2 ERFE ZNF385D LUZP2 BOLA2B LMO3 RIPOR3 VWC2 PRSS2 CDH12 TSHR GLRB TFCP2L1 DMBT1 GALNT5 ANXA8 IGF2 RFX6 IRF4 ENTPD3 AKAP4 ADM SLC24A3 PDGFRA CLEC12A WNT2 CACNA1D SIX6 KCTD16 SH3RF2 SYNPR BHMT BEGAIN TAL1 NPAS4 INSYN2A RARB ABRA DOCK2 HHLA1 DGKB KCNJ8 PRLR ACTC1 HNF1A LEF1 PLPP4 PLP1 AHSG MTNR1B UBA7 CYSLTR1 CBLN1 LRRN2 TYRP1 LHX8 DDC TM4SF1 TBX2 CPN1 PIK3AP1 ARHGAP9 ACVRL1 ZIC3 GFRA2 RBP4 NCMAP CNTNAP4 MGP TNFRSF8 CMKLR1 APOA2 CYGB MMP28 COL6A5 FSHR ACTA2 OR2I1 SGCZ GZMM STYXL2 DSCAML1 OR10G4 BRINP2 HRG DIPK1C CST4 PAEP RGS13 SOAT2 ADCYAP1R1 ISL2 NPR3 DPP4 RNF128 SOX1 PRAC1 PLAAT5 AKR1C2 CD248 ADGRE2 TNNT2 PRDM14 GATA6 PLSCR5 SLC13A5 CER1 KRT7 CCR7 MTTP TFEC SPATA16 HTR1A HSPB3 ADAM12 CHAT CREB3L3 SDR16C5 ZAP70 PROZ ITIH4 ZSCAN10 VSTM2B SERF1A CCDC183 SOX17 LGALS12 HNF1B PDE3A GABRA2 MYL4 GPC5 SPHKAP FETUB GATA4 NHERF1 ABCA4 URAD FCN3 CDH6 BDKRB1 MIXL1 ANKRD55 DKK4 NFATC2 CLEC1B SGCA KCNJ3 ANGPTL6 GLI1 ATP10D ISM2 SYNE3 C2orf72 ANKRD7 NLRP1 CNTN1 SLC35G3 ALOX15B CES1 ASIC4 SEMA3C MSLN HCRT ZNF541 BATF3 EML6 PLEK2 CBR3 C8A TMDD1 SRY IFI44L MYL3 CHRM2 DHRS9 HOXB6 ADH1B PTPRT CCL2 GRIK3 RTN4RL2 TBX6 TBX20 IGFBP6 CLXN MESP2 ADGRG3 HLX ZFPM2 DSC3 SLC22A6 GNRH2 KCNN2 ATP2B2 NEUROG1 BMP5 PCDH8 SHISA3 RSPO3 ACTA1 OR51E1 PODN PDZD7 PID1 POU5F1B PAX2 ASPG CRIPTO3 PLN HTRA1 RGCC HPX HOXC4 PRRX1 CYP2A6 FGF18 ACKR1 RRAD GLYAT CDH5 SLC32A1 PLPPR5 GPR20 NKX2-3 STAMBPL1 RHOU TMEM100 DCLK3 C20orf203 DLK1 TBX22 SHISAL2A FILIP1L COL8A1 TTPA COX6B2 SFRP2 FGF4 NKX1-2 PAPPA LRRC15 NKX2-6 HTR1B OVCH2 OTX2 GSTA1 GUCY1A1 COL8A2 GATM GAD1 GLYATL1 FGFR4 LRRC4C NMUR1 KCNMA1 SLC18A3 POU4F1 GPR55 ECRG4 ADAMTS8 COL2A1 ZEB2 RASAL1 SCUBE1 PLPPR4 FABP1 PCSK2 FOXE3 EGFL6 MYL11 LHX5 P2RY6 DCHS2 CD93 KRT23 LCNL1 TMEM88 TMOD1 SERPINA6 TRHR QRFPR TRIM75 HMGCS2 CSF3R PLAT SYT4 FOXB1 TBX10 ADH4 ATP10B PLAGL1 HHEX F2RL2 NEFL FOXF2 VIL1 SOX3 CBLN2 TBXT WNT3A CHODL LHX2 NANOG PAMR1 PRPH DLX5 ZNF536 AFP A1CF SLC13A2 APOL3 SRD5A2 CNTN3 WLS FGA PLG LUM SCARA5 MUC4 NCKAP1L VIT FREM2 RERG TNS4 ADRB2 CCN4 GNG2 OSTN TRIM55 ATP8B4 PGR GRM2 DIPK2B PENK BMP6 SNAI2 CHL1 MAGEB17 NSG2 MATR3 ANGPTL3 SSTR5 LRP1B SRPX2 RPL17-C18orf32 DDR2 GPAT3 NCOR2 MSR1 ANKFN1 AQP7 PRODH2 AQP5 HNF4A FGF5 CAMK2B SIAH3 SLC2A7 ERICH3 MYZAP SLITRK3 LRRC10 SLC26A9 TMC3 MT1H CKM SLC38A5 IL20RA GREB1L RBP3 PGA3 C10orf90 GSTT2 ITGB6 LACTBL1 PTGER3 SHISAL2B MEP1A FOXQ1 KCNA1 PTGFR CMKLR2 HMGCLL1 KCNH5 DPEP1 SLC5A4 PAX1 PGA4 EPHA3 CXCL17 HOXB4 SLC5A1 IL34 KLHL14 ATP1A3 UNC93A CEACAM20 PPP1R14C SLC15A1 AKR1B15 SH3BGR POU3F2 GRIA2 SLC22A2 DLX1 RET CHRNB4 ARHGAP36 SP110 APLN GDPD2 KISS1R MT1G AKR1C1 TRPC3 CEBPA LRRC63 GJD2 SMOC2 MAB21L2 CEACAM21 SPRR2F OLIG3 SP5 MAGEB3 TMPRSS11B PTPRQ OR51E2 FMOD TMEM200A KCNJ16 CASQ2 ITIH3 FOXA2 CBLC IDO1 DACT3 DOK5 FPGT-TNNI3K CYP26A1 SMPX KRT24 APOC3 IL33R ABCG8 N4BP2L1 ESM1 DLX6 AGXT EGFLAM C4orf50 WT1 AGTR1 ARHGEF28 ASGR2 NOS2 BMPER ISL1 AOX1 SOX2 CORO2A GFRA1 ANGPT1 SMIM24 APOB VSX2 BMPR1B CD177 EPHA8 CAMKV SYT13 NRGN GRIK1 SLC30A8 GJA5 LIPC MLC1 GJA3 CSMD1 TNNC2 VCAM1 NPC1L1 EDN3 HSD17B2 LRRK2 CPED1 TRPC5 SEPTIN4 KLHDC7A COL5A3 SIM1 BCL6B ASB5 ADAM28 MEIS1 NXPH2 ALPK1 MUC15 SERPINA7 APLNR VEGFC AGXT2 ALK FAM163A CACNA1E TLR4 SYN3 SLX1B DCN CXCR4 MSGN1 SPX POU3F4 ZNF385B ITGB2 OR10A3 FILIP1 COLEC10 HGD TNFRSF10C ADGRB3 SERTM1 GPR85 DPPA3 LHX6 CAVIN2 FBXO40 EOMES LCN1 MYOCD CCDC184 MPPED1 CYP2W1 MRC1 BDKRB2 ADM2 NEFM MYH2 MYL7 LRRC31 COL14A1 ALDH3B2 HOXB1 NR2F1 SCN7A MASP1 COL1A1 SUSD4 PTGDR SLC7A9 SMOC1 MTUS2 NNMT CLMP ABCA8 CYP24A1 CYP1B1 MME HOXB7 FMO1 PTGS1 P2RX3 XPNPEP2 PPARGC1A HAND1 SLC24A2 GPR39 AARD ALDH1A2 NCCRP1 ITIH2 IGFN1 LHX1 MYL2 MYH7 BMP10 SLC22A7 ZG16 TNR C4BPB ALPK2 PPP1R16B NPNT CRB2 MMP25 PIK3R6 VGLL2 KCNK10 TCF15 RTL1 SNTG2 CGA SLC6A2 RELN CIROP CPZ SOST SORBS2 ASPDH CDX2 BMP3 SVEP1 CDA RHBG FOXD3 ZBTB16 LGR6 TBX4 NR5A2 FRMD1 CYP19A1 HAVCR1 GALNT18 DDN SV2C DNAH2 TFR2 NTRK1 RGS5 COL21A1 CRTAM NPY5R POPDC3 EVX2 CRH CFAP95 PCDH19 LMO2 PPP1R3A SKAP1 PAX5 WNT4 PRAME IL1RAPL2 ABCC12 CD8B ZNF488 SHFL GDF7 NDP ELOVL3 GIMAP4 CCDC110 IGFBP3 FGF9 ATP2B3 ADGRL4 HOXC8 DNAJC5G SAMD3 MITF GPR148 AKR1C8 NHERF4 LEFTY1 A2M ART4 NRP1 CPLX2 HGF H2AC17 SHOX2 NOS1 TWIST2 IKZF1 GBP4 CHST9 LURAP1L C11orf87 S100A14 SLC34A2 GZMA EBF1 USH1C NIPAL4 ELF5 C11orf86 PDE11A COL3A1 FXYD7 AQP1 IL32 LPL CLIC3 UPK3B SH2D3C LAMP5 DGKG TMEM151A CRIPTO PLA2G3 CD44 TRPC7 PTGER4 LIPG PKHD1 EXOC1L UGT2B11 HSPA12B MEF2C ALDH1A1 TCF21 PLA2G12B HLA-DQA2 SUCNR1 ADAM33 TGFB2 GPA33 ANKS4B NR0B1 SLC25A48 ECM2 DMBX1
Column: ijbsv21p6542s3.xlsx-DEG_cluster_and_expression-Unnamed_0

Genes (6): C4A C5 C7 C6 C3 C2
Column: ijbsv21p6542s3.xlsx-DEG_cluster_and_expression-Clusters

Paper: PMC12631065
